Source: Rummagene, which extracts columns of genes from supplementary tables. Genes are given as human symbols even where the study used another organism, and not in the table's order.

Genes (28): AR, CAV1, CCNA1, CCND2, CD44, CDH1, CDH13, CDKN2A, DAPK1, EDNRB, EPHA7, FHIT, GSTP1, HIC1, LPL, MGMT, NKX2-5, NKX3-1, PITX2, PTGS2, RASSF1, RBP1, S100A2, S100A6, SFN, SLC18A2, SLC5A8, TIMP3
Column: v1.xml-Table_1-Gene

Paper: PMC3715066
